Source: Rummagene, which extracts columns of genes from supplementary tables. Genes are given as human symbols even where the study used another organism, and not in the table's order.

Genes (39): NTRK1, ULK1, DEPTOR, HIF1A, PIP5K1A, PIK3CA, MUC1, MUCL1, ALK, PDGFRB, NOTCH1, IGF1R, IL6, CSF2RA, CASTOR1, GSK3B, SGK1, MUC5AC, FRY, STAT1, FOLR1, MUC17, MUC2, KNL1, CAV1, ATG13, CYP24A1, COL4A1, IRS1, MUC15, MUC4, FGFR1, SLC16A1, BCL2, TUBB3, MDM2, UBR3, TP53, BIRC5
Column: BTM2-10-e10741-s002.docx-1-OUR_DATA_LSCC_vs_DR-LSCC_1

Paper: PMC12079406
